Gene lists read by software from the paper's tables and supplementary files (Rummagene). Names were converted to human gene symbols, whatever the organism studied; row order is not kept.

Genes (22): CCL2 IL2 KITLG CCL7 IL3 IL17A CCL5 IL9 IL18 HGF IL15 IL10 IL13 VEGFA CXCL10 IL4 IL7 IL5 MIF TNFSF10 CXCL9 CCL27
Column: IID3-13-e70239-s006.docx-0-Cytokine_pg_ml

Paper: PMC12344575
